Gene lists read by software from the paper's tables and supplementary files (Rummagene). Names were converted to human gene symbols, whatever the organism studied; row order is not kept.

Genes (2182): TMEM140 HIVEP1 MORF4L2 TERB2 STK3 ZCCHC14 ATG16L1 RXYLT1 KCNIP1 CXCR3 DLGAP2 EVC WDR12 FCRL3 POMC ACSL6 ETF1 SMARCA1 PFKP PPP1CB DMD NR2C1 CIMIP7 DRC11 CEP78 NEK5 DPY19L3 KRT5 TPST1 SLC24A2 SP140 A2ML1 SMAP2 DLK1 LAMA5 SSR1 RASGRF1 SCEL AACS GPCPD1 TM9SF2 KCNJ13 PLD5 NHSL1 KCNK5 TRMT10B CHST11 PNLDC1 CHD7 OVCH1 GRPEL1 SMG5 ZNF133 MAP3K8 SNX30 MYO16 ELF1 SNX29 EXOSC5 SMPD3 SEC31A TMOD3 CUL4B NIPBL ARHGEF37 NFIB CDKL5 EXOC4 DUSP28 RAB10 RAB9B ANO2 STK33 RASGEF1B OSBPL5 SLC25A26 AP5B1 NEGR1 HUNK CYSTM1 PLPP4 IGHMBP2 PALS1 DTNBP1 DENND5A SLC23A1 PADI3 TATDN1 ZP3 FRMPD3 EPHX2 PDE6A TSPAN5 VDR ENTPD7 FAF1 ZMAT4 GCNT4 HSDL2 USP40 GTF3C1 PAAF1 ARHGAP12 LDHA LRRC8C SORCS3 GLG1 LMNTD1 GLIS1 DBT ART5 RHAG PHF14 SAMHD1 NECTIN1 PARP16 CNNM2 RASSF5 CLCN4 COG6 AGFG2 DCHS2 CCDC93 RRH USP5 YWHAQ LSM5 FAM151B XRN2 WNT4 LNX1 C2CD3 ITPKB IRF2 ADAMTS20 PTPN5 GDAP2 CRB1 BIRC6 RORB FANCA PCSK5 TMEM232 GTF2I TMEM53 SEMA3E SYNE3 ERMAP WASHC5 BCAS1 DNAAF8 AGBL3 TNIP1 RS1 UBE3A EDA EIF3M RASGEF1A PARN NOS3 ADRA1B DMTN KAZN PITPNM3 FBXO24 MID1 CNTNAP2 SMTNL2 DELE1 HSPBAP1 C2 MED12 PINX1 SHTN1 NDC1 JAKMIP3 PLAAT3 MOXD1 NKX3-2 SIRPB1 KIAA1958 SRGAP1 CHFR TAF1A MYH9 DAB1 GALC TMCC3 GPATCH2 SYT13 ALOX5AP KCNK10 CHKA PFDN1 INSYN2A OXCT1 FGFR2 ACE2 CXorf38 COMMD8 GAREM2 ZFYVE1 FBXO8 SLC25A40 LDLRAD4 DNER NHSL2 ZNF385C FGF23 ETV6 CLDN14 CD44 RP1 PPP1R16B PKD2 MCF2L2 MYO3A KPNA7 ID1 MACF1 MREG COLGALT2 SCD5 ZFP37 RUFY3 SLC18A1 SETD2 BMPER ABCA4 SEC16B SART1 RBFOX2 LRRC2 RGS8 MLF1 GRK5 DCAF17 SLC4A5 LAMC3 DOCK8 DSCAM PMFBP1 DDX60 TXLNB NCK2 USP2 UNC80 PLIN1 UQCRFS1 ADA SIPA1L1 RNF38 CEP290 CD4 CEL SLC22A23 ECPAS DDX31 ACOX1 MELK MGAT5 NIN NHS SCG3 PDILT FNDC1 EFCAB6 UBE2H ARL4D NCBP2L NKX2-3 LRIG3 RPA2 ATP5MC1 COMMD10 SCRN1 PIGF IL17D TRAP1 ZNF787 PPP4R4 ABCB7 HROB KGD4 FAM184A RBM19 CHM PIP4K2A EMP2 ASPHD1 UBE2E2 F3 PLA2G2C APBB2 TNMD SCARA5 ADAM18 SLC22A15 EPAS1 BMP6 MMAA PAX2 EFHD1 FBXW2 USP24 KIAA1217 MRNIP GPAT4 RASSF2 GLMN USP44 IGSF22 FAM114A2 TXLNA SHOC2 PREX1 CWH43 SVIL TNFRSF21 ROR1 ACTR1A DYSF DNAJB6 SRPX ABCA13 ARL15 RAPGEF2 CLCN6 CAMSAP2 DEPTOR BFSP1 ACSS2 PURG HERC3 COX16 CACNA1E ACBD6 WAC RGL1 GBP2 NCOA1 TSPAN14 PRDM14 ATP1B2 DARS2 ABI1 CCDC180 SNX24 PDAP1 ZNF655 PHF11 DOCK11 SCN10A ATG9B TTK F8 ATP2C2 ADCY1 NCAM1 MYO18A ANGEL2 DTNB BROX ANKH THEMIS RERG PTPRN2 ADGB SHROOM2 ATG2B GALM SPMIP3 SNED1 DBF4 FGF12 SCPEP1 PTPRU SLC44A5 GSTA4 CINP KYAT3 ACTL7B ANKRD31 IFIH1 SFMBT2 MPZL1 F9 NRP1 HSF2BP SFI1 NMD3 SNUPN MGLL ACSBG2 EFCAB14 RAB3GAP2 ITM2B SH3KBP1 SNX31 ERLIN2 OTOP1 KISS1R NUCB2 RIBC1 PTPRN RECQL PCDH12 MED1 UVRAG ANTXR2 INO80D IQGAP2 SLC37A1 AATF PTPRJ ADAT1 TGFBI RCSD1 FAT3 BNIP5 TTC38 ABR ASB2 GIPC2 VAT1L ASH1L GBX1 ATP6V0A4 BMX IL4 DDX6 VPS26C MICU2 CIMIP4 ZDHHC15 PPHLN1 XPR1 CDC42 ST3GAL1 DST CFAP44 ARSG PTPN1 KDM7A KCNE3 DIS3L SPATS2L RPE65 DRC5 TMEM65 PEAR1 HMX1 VSTM2L NUP153 CASP6 PCSK2 SRCIN1 TAF4B ACP3 MS4A12 TESC POLR1H FXN SPIN1 FHAD1 RNASEL LAMP2 ALK TBX15 GGH PGGT1B DUSP26 RHEX DENND10 NOP53 CACNA1A LTA4H LGALS7 PLG CNTLN CYSLTR2 SNX13 TXNRD1 LEO1 EFHC2 GMDS DSPP PRKG2 DUSP10 MAPDA ADD2 NEMP2 TMEM117 GPALPP1 SPINT4 KCNQ5 NR3C1 UBXN2A CFAP95 TSHZ2 TM9SF4 FAM81A PTK2B ABCG2 TRPC4 CCNE1 PRPF8 DUS2 HMMR CFAP58 SLC30A10 TTC8 MRTFA GREM2 MAOB INTS4 PIK3AP1 JAKMIP2 KANSL1L FRAS1 LRGUK CCDC198 VWC2 MACROH2A1 TMC5 SKA3 PDE11A ASB11 ARSK FGF13 COQ2 FAM171A1 NEXN PCYT1B PLXNC1 CFAP43 CASQ2 TMEM132B PLAC1 ACACA UBXN6 OCRL TRRAP ITIH1 MIB1 RNF214 MED27 FBF1 CS FAT1 CD2BP2 NTF4 WRN GRIA4 NNMT PGM1 PPA1 CRISPLD2 KCNK13 XDH SMAP1 TTL GLE1 LGR6 DHX37 QDPR TMEM59 TLR5 TNR PRKCE NCBP1 SCN5A YKT6 AOAH SHROOM3 TTC23 TEX14 CFTR FERRY3 PCDH15 NTSR2 TBC1D5 FGF1 AVPI1 GTF2E2 LYN CRLF3 COPS4 KCNG1 DYRK4 PTPRK IFITM1 ZNF609 CTNND2 INSRR RPGR CHST9 KCNAB1 CLEC7A NFATC2 ADAMTS2 AFDN ETV1 FASTKD1 SOCS7 HIPK3 HTRA1 RAD51AP1 SPATS2 WIF1 GALNT16 RAB37 ARHGDIB SCN8A CEP104 DPYSL2 LRRC32 DOP1B AGAP1 SVOP SNTB1 BCAR3 RNF32 BCL2L13 LATS1 CLMN DIAPH2 ZC3H8 ACTN1 IL27RA RAB11FIP4 GCLM MRPL48 SLC25A16 DNAJC1 DENND4C ADGRF5 INPP5A SORCS1 CCDC38 COQ9 WDR27 RNF17 SIRT5 RNF14 ALPK1 EVA1C HEY1 STK31 TMEM151A GTF3A TNS4 IL4R ARHGAP25 CDS1 PIKFYVE FOXK1 ABLIM1 PTPRR KAT7 STAU2 DRP2 PPFIA3 NOX1 FAM81B VIPR1 RBFOX1 VGLL1 ANKFY1 KIF16B GTF2B SETD1A ALPK2 CHRNA6 CCNT1 SDK2 SHISA2 TRIP4 CAMKK2 TENM1 THEMIS2 PFAS SLC35B3 RWDD4 ANKRD66 RESF1 AIG1 CLCN5 LDLRAD3 STOM KCNB1 RYK ECSCR MOSPD1 SPHKAP MAP3K4 SPATA7 WASF3 ST18 SUPT16H UMODL1 BAIAP2L1 CDKL3 CUL7 ATXN7L1 ENOPH1 STRN PDCD6IP GALNT14 KIF26B IGSF21 PRR5 DNAJC7 SVEP1 TBC1D8B MYBPC1 MAGT1 SLC24A4 RMND5B ANKRD6 NSMAF TEKT1 KCNIP4 STIM1 C9orf43 ATP9A ERO1A VAV1 NUMBL FAN1 VIPAS39 CHD8 HK2 RAI2 ZNF7 SLC46A2 CYP19A1 PLAC8 PMF1 CAMK2D NQO1 GPC3 MKKS MYH7 HAVCR1 ATP5F1E UBAP1 RBL1 AKAP3 TSPAN12 ANKRD45 CPT2 RPP40 RNF121 C12orf56 MTSS1 OR2S2 NRXN2 KLHL24 DYNC1I1 ATP11B NANS ASXL2 MINDY4 BABAM2 MTOR FAM135B ADGRF1 HHAT DNAJC16 PKN2 YTHDC2 NUDC NTN4 BRI3BP LAPTM4B WTAP SH3GL3 RANBP17 CATSPERB KAT2B ANK3 RB1 FN1 EFHB GAB2 ENOX1 DGKI KLHL4 LNX2 B3GAT2 CTIF OTOG EXTL3 BMP3 RIMBP2 CAB39L VTA1 ALDH16A1 TXLNG ZNF496 GRM1 CNGB1 TLN1 ST7L MRM3 GLB1L3 VSTM2A PTPN9 NEK7 PCDHA1 NPC1L1 LRP1B PTCHD1 ZNF444 SCP2 ITM2A RGS21 ADORA3 CEPT1 ZC3H12D TNS3 ALOX12 XPOT OAT GPHN SLIT2 NSMCE4A LPGAT1 GOLM1 TG LRRIQ4 HNRNPU SPATA17 ZAP70 ASF1A SETD3 CASP2 TOP2A PDE1C GPR158 UEVLD MYSM1 KRIT1 ERG SLC1A2 MFAP5 SLC44A1 TAAR6 CNTNAP5 DPY19L4 WWC3 CSMD1 DNAJC13 SAG PSPH NUDCD3 B4GALT5 KIF13B TTC13 PRKN GALNT10 NR5A2 PRKCA SCO1 GSDME ITGA2 YARS1 COL6A5 PSMD13 CFAP298 SERGEF JAML CLEC3A MCUR1 ZC3H13 RFWD3 USP12 DIP2B UBE2Z ARHGAP44 PLPP1 ACVR1 PAN3 PTPRT CFI RGS7 GALNT1 DHX40 MOB1A PABIR3 RAD21 TCEAL2 MTMR4 OSBPL3 MBTD1 PPP2R2B WSCD1 WDTC1 CYBB NDRG1 MTRR CACNA1F LONRF3 SYTL5 FAM13B PPP6C ARMC1 TSLIG1 BRINP2 ESRRG TPR ACSL1 ARFGAP3 PDS5A TLR7 NOS2 PLCB4 DNAJC17 TCP11L1 CAPRIN1 SUN2 CLEC1B TWF1 FRMD4B SLC35F1 SLC26A4 ZNF385D ZSWIM5 MOV10L1 FRMD3 CDHR1 POLB VWF NPC1 PSEN1 FOXN3 TASOR SUSD1 PTPN13 GDPGP1 ZBTB41 DHCR7 DNAI1 PIK3R6 STAP2 GGTA1 PMCH GALNT11 MECR SLC25A25 NIBAN1 PVR LRRC42 ITGBL1 KCTD1 ST6GAL2 MYB SEC14L1 CSTF1 MAGI3 PATL1 PPP2R5C MRPL3 ZNF18 ALG14 FGF19 SLC6A3 CNNM1 LIAT1 PBX4 DNAAF4 SNX16 OCIAD2 SCML1 HHIPL1 REV1 HS6ST2 CPPED1 ANO4 PLXNA2 LACTB XRCC4 GFRA2 ERMARD CACNA1I PLAC8L1 PDZD8 SLC25A37 SFXN1 TBC1D2 DRC8 POLN SLC15A1 MMP20 NUP214 TJP2 CX3CR1 MRPS6 C10orf90 UNC5D NWD2 FOLH1 FBP1 CHST15 FAM124A EIF2S3 SNX5 RBPMS GIGYF2 HSD17B10 AGPAT4 MSH4 DARS1 OSBPL10 GPATCH1 RAD54B PAPPA CREB3L2 INTS6L ASPM ARPC1A SLC35D1 NME8 HIP1 GRHL2 SMAD5 NPC2 SFSWAP GOLIM4 ALDH7A1 STAB2 A2M TMA16 FHIP1B OSBPL6 SCUBE1 DNAH11 EGLN1 MTFMT PAM LDHC GABBR1 TMEM184C HOXB8 FBXO38 BCAS3 TTLL5 ATRX TENM2 ENTHD1 TMED8 FSD1 UQCRH F2 EP400 SLAMF1 FLACC1 GTF3C5 PHC1 RAPGEF5 PHTF1 ZFYVE9 BTRC ARPC3 SCML2 EBF3 SET MIF4GD SLC9A1 TST GREB1L ARHGEF15 RASGRP1 ASB18 ALG12 HSD17B3 DPP6 ACADSB ESRRB FOXI1 FAM20B RAB22A TCERG1 MBOAT1 HCCS DDC DIS3L2 ALDH1L2 NME1 MORC2 AHI1 MARCO DPYD SYT1 CPA6 SEC63 CEP120 TTBK2 POLA1 ZW10 TRHDE CD40 RHCG PTPRM PIP5K1B SQLE IFI35 SF3B1 SYDE2 VPS36 MAPK4 FAM234B ARHGAP23 VWA5B1 ADAM28 OGDH RP2 ITGB1BP1 MRRF FCHSD1 KIAA0513 RLBP1 RALA AASS ANO6 AREL1 SLC41A2 ACP2 AP4S1 PHKA2 TMEM63A DNAAF11 LAT2 ABCE1 CDK13 AKAP11 ZNF215 SGCB LGALS12 PSMA3 GALNT18 RFLNA NELL2 FLT3 PBDC1 B9D2 PRLR KIAA1549L TMSB4Y DHX15 KIF6 CAST MRPS35 BLVRA EXT2 TACC2 GRIK4 NCAPG ACO1 CCDC73 DNAJC21 TNPO3 TOX3 MAML3 NCOR1 OPRM1 RARB ODF2 SCLY CENPI EGFL6 CREG1 TM4SF5 BCCIP EPYC GRIN2B AMZ1 SLCO1A2 TMEM63C PHACTR4 SPATA18 GRIA3 TRIM2 HNF1B C6orf52 COBL PIR CPAMD8 SPARCL1 HSP90B1 GAREM1 SBNO1 DENND11 ZC3HAV1 MYH13 HDAC4 NIFK ELP4 CUBN QRICH2 XRCC5 ATP6V0D2 PAK5 CFAP47 UBASH3A GRB10 NIP7 UROC1 HARS1 ADCY2 AP3S2 SLC66A3 ATP6V1C1 TTLL9 KLRB1 PODXL LDAH SCAI CTNNA2 ARMC6 IGFBP1 SYP EYA3 MLLT3 IGSF11 COL26A1 NDUFAB1 LBX2 PRDM12 CPVL MTFR1L MOCOS GFI1B SCTR RGS17 C6orf132 WDR55 TMEM35A CHRNB1 OR6A2 SNAP91 FRMD1 PNOC PPP6R2 VPS53 SRFBP1 CRLS1 TTC22 CDCA7L KRABD2 RAE1 ADAM23 MAN2B2 FRMPD1 SLC25A3 MROH2A RIOK1 PRKCQ DCAF12 AMBRA1 MTFR1 SLX4IP SMO RNF43 RCAN2 ATG16L2 SSH3 PREX2 KDM1B SLC30A7 HEATR5B C11orf91 ZNF511 DNM2 MCM9 ADCY3 GSR NTRK3 GLI2 SMG6 MSL3 IQSEC2 FFAR4 GLRX3 HSPA12A TRAPPC9 OLFML2A SLC22A8 COPS8 VIPR2 FHDC1 ADK ABLIM2 PARP1 DENND1B PPP1R14C IFT43 GRSF1 APPBP2 SH3RF1 FAM131B GRK3 EPB41 SF3B2 ITSN2 FAM185A SLC9A8 TGFBR3 AKR1C3 STK32B SPNS3 TMTC4 ASB9 RNF157 DHRS3 SFRP1 KANK4 JARID2 SLC10A7 OC90 WDR93 PRRX2 CARMIL1 NME5 SEC24A GFOD1 SIPA1L2 CDC42BPA ZNF814 CDH22 NENF IFNGR1 ERGIC1 CLIC6 GPT2 TRIM4 MAST1 PGAP3 DAAM2 PDK3 DPYSL5 MPP3 ATP7A ANKDD1A MITF TIFA RFX2 MTMR7 IL1RAPL2 C1orf21 DKK3 ARHGEF11 ANOS1 GSKIP FLVCR2 PTPRH BAG3 KANSL1 MOG CABP4 CCDC62 PIH1D1 HOXB4 CDCA5 SMC6 MMP12 CSGALNACT1 SCARB2 NTNG2 CASR AFG3L2 ABL1 BCAT1 OSBPL9 STAT1 ITGAV GINS4 CCDC30 MAPK10 HAUS2 POGLUT3 INVS IRAG1 CCDC13 CRY2 C17orf67 ZNF143 NOSTRIN CFAP77 SLIT3 SEMA4D TXNL1 XPO6 CERT1 UBE2QL1 ACSM5 CNTROB TP53INP1 INSYN2B AMPD3 BRD4 KIF24 MECOM SLC7A9 S1PR3 GLDN MXRA5 FGF6 FAXDC2 FAH GYS2 CD38 MT2A DIXDC1 CC2D2A ZRSR2 APOO SLC8A2 LARP4 LITAF VPS29 UCHL3 CCDC88C TANC1 P4HA1 PPFIA2 FAM133A KCNMB1 RAB44 TMEM61 KRT39 NEK2 RAI14 FRMD7 CCDC68 AIMP1 HAUS8 PLGRKT CHURC1-FNTB TUT4 MEDAG FASTKD2 MAP6 SLCO5A1 DEPDC4 KARS1 MYLK4 CAMK1G CENPF MED30 ZNF648 MFAP3 CARD10 MPPED2 CHIC1 APBB1IP RPS6KL1 EPB41L1 TROAP DPH5 NTAQ1 MED13 SYT12 MAOA PDZD2 DCTD F10 SF3A3 RANBP9 CCDC136 TPD52 NUDT9 TNNI1 STX3 JAZF1 SIMC1 NISCH SRGAP2 TANC2 EXPH5 RBMS2 DERL1 DUSP15 MYMK RFX8 ABRAXAS1 LRRC20 ANKRD46 CFAP20DC ADCK2 RPS6KA3 CCDC170 DNAH10 DENND3 ZNF81 SLC39A9 ZNF146 RAPGEF1 MYO7A KIRREL1 CYP7A1 ST3GAL4 WWOX SPTB CHEK1 HAPLN3 ENPP4 PAXBP1 PIGP AGO4 PSMB7 NDUFS1 TBC1D14 CA8 RIPK1 GFPT1 POMT2 TNFSF11 MCMBP TFE3 SMAD9 TWIST2 MACROD1 FZD10 IL20RB NEK1 TCF15 GRIP1 OAS1 ETV3L AKT3 COL4A2 SYNJ1 FNBP1 POLR2E KLHL29 ATRNL1 DNAL4 UBE4B PLPBP CHCHD3 ATP10D NR6A1 SEMA5A UNC5B GALNTL5 PXK RPL10L BPI SDC2 CCDC158 EFCAB13 TRIM8 KCTD13 SLC45A2 BCAP29 SNPH NUCKS1 FBXO15 RREB1 SLC20A2 ABCD3 SLC4A10 RFX4 ADCY5 SLC6A4 PPEF1 FSD1L APOOL PCDH1 SERPINE2 ZMYND8 EFCAB11 ZFHX4 PKIA VSTM2B ANKIB1 MAP2K2 TNFRSF19 PPP6R3 TRPC5 CACUL1 PDGFRB CCKBR PCARE LYPD1 EIF2B3 KCNN1 IGF1R GLB1L ADSL ST14 CDS2 SEC24B SLC9C2 ARL5B ARHGAP6 ADGRG2 MITD1 MOB3C WLS CABLES1 CRYBB1 ATP6V1H FAM168A AQP7 ASB1 SORBS3 RCOR1 SYNE2 PSPC1 KLHL23 XK MAP7D2 SLC19A3 ATXN1 WDR31 TAB1 GAPVD1 SLC15A4 TOX RBBP4 ZFP30 NCKAP5L CDH17 NOL10 HMCN2 ZFP64 HMSD ADGRB3 ELAPOR2 ZNF704 OLFML1 CTNS SPOCK3 MID2 PEX2 SUCLG2 SLIT1 WHRN LEPROT PLEKHA1 SSH1 ADAMTS16 SERP2 SORBS1 RCC1 KCP ACSS3 ASGR2 ZNF827 GTF3C4 NSDHL IDO1 RALB ATE1 KIF3C WNT8B MGMT SERPINE3 PENK HTR3A SLC27A6 OGT METTL25 MEN1 GET1 SUFU MOV10 TGFBRAP1 CPNE8 DDB1 TBX19 KLF9 CD3E NHEJ1 SMYD3 ZNF385B VANGL1 MBNL3 SORL1 SHPK CYRIA NAA16 TECTA SH3PXD2B TBC1D32 ARHGAP27 EPRS1 PRKX CD34 NINL SAFB TSPOAP1 DLG5 VWA2 ELP1 NOL9 ZFP69B CIART AGK FRMPD2 DEPDC7 RBKS NAT10 SLC25A44 HSDL1 KDR LIN7A NCF2 ZNF674 TMPRSS2 BEST4 SLC39A11 GALNT9 F13A1 BCLAF3 CLEC2D HAO1 CDC14A ARAP1 ANO3 IRF9 GPRASP2 NOXO1 PPME1 WDR62 MSH3 PAX5 SRPX2 B3GLCT TRPC6 RALGPS1 ABTB2 MRPL46 PGM5 ADAMTS14 ABTB3 ARG2 LAPTM5 TCF7L2 KCNH8 ILRUN PRELID2 MPP7 NARF LGALS13 CYFIP2 AFAP1L1 FOXO1 MAK SCARF1 KLF13 FANK1 TOGARAM2 THSD4 PDE6D MBTPS2 KLRG1 PIK3C2G DPM2 EIPR1 FNDC5 KATNAL1 MCCC1 CD226 PIK3C2B ZFP57 XPNPEP3 NTN5 COLGALT1 BLTP3B INPP5B ZMYM3 RBM33 PARP11 ECI2 HSD17B4 ETFA PLEK BAZ1B CENPP MAGI1 CIZ1 DCUN1D2 FAR2 PRICKLE2 CETN2 EPHX1 LCP2 TBR1 GMFG AMOT DCLRE1C LIN9 C2CD2 PROX2 TBC1D1 BEND4 WASHC4 CACHD1 VTI1B CCR5 DDX20 WDR91 LTBP2 HSD17B12 SPOPL TGFB2 MAPT GNAS ADH5 PAK1IP1 LHPP RICTOR SP100 CTPS2 MAP1LC3B PIK3CA MGAT4C ZNF697 DUOX2 PITPNC1 SLC8B1 ENPP5 XPNPEP2 PEX7 THAP8 ESYT2 FGF14 MRPS11 GNPDA1 LRRC1 SKA2 PROKR1 HADHA TBC1D22A PHACTR3 EIF4E3 ME3 ARFGEF2 DOCK5 ANKRA2 DGKZ EMC2 CDK8 MIGA1 DNAJC27 PMS1 ABCC1 DOCK2 MRPL38 HS6ST1 CDKAL1 FLT1 CELF2 SMC1A KIAA1549 PLCB1 GAPDH HJURP MRPS25 SFXN4 ERICH3 SERPINA6 CLCN1 PDLIM5 CHAF1A EAPP PDE8B CD83 TEC GIMAP8 EGFLAM ITGAE VPS37B MYCBP2 DYNC2I1 MLC1 DHCR24 CCNB3 LPO NGEF FAM3C MLXIPL MND1 POLR1B COL4A1 ADAM12 RAB11FIP2 PDE10A DENND2A RPL31 KCNN3 FSD2 UBE2V1 WDFY4 DZIP1 TFCP2L1 PTK2 DNAJC6 HOXC13 FBXL7 PPP1R14D SLC6A2 GRAP2 ADIG MYO18B JPH1 PRR30 SMPDL3B RTN3 ZNF326 IFT172 PKHD1L1 COL19A1 ALG11 NCALD GMPR SLC4A1AP RTF2 DNHD1 MYO1D SYNRG MYO1E PRIMA1 TTC17 IQSEC3 ERCC6L2 PLEKHD1 UBE2G1 PPT2 OR51E1 ZNF148 PHEX ITPK1 MRPS27 BIN3 LHX6 DHX32 SCARA3 SGPP2 STPG4 PRMT2IP TRIM65 CEP55 GAS7 INPP1 IDE LCLAT1 TDRD9 AFAP1L2 ARHGAP26 WDR4 MTHFSD PRDM15 EEF2K GOLT1B GAD2 ZMYM5 ZPBP REN INSL6 CLTRN CASP10 COX7B POF1B ZNF157 CTNNA1 CDC6 RNF128 RIMS1 SYT6 ST6GALNAC2 SPTLC1 ZNF235 ELMO1 KIT SNAPC1 NELFA AK5 MTMR1 TMOD1 HNRNPM ADIPOR1 EML5 SVOPL KIF2C CDK14 ISX CHST1 KDF1 EYA2 FYN MAP4K2 DSTN AOX1 PCDHGA3 RAB27A MSRA WWC2 ARMH3 SIDT1 TSEN15 MAGED1 TNKS2 TERF1 GTSE1 TAF1B FAM149A IGFBP7 PSME3 SMIM11 PARP8 CFAP45 ACTMAP CENPL UBE2D4 DCDC2 SPATA6 RPL7L1 TMPRSS9 ZNF77 RPS6KA6 PCLO COL4A6 LETM2 TMEM38B ANK1 KLRG2 KIF5C IGSF3 FAM78A MINPP1 CFAP57 FOLR1 PLA2G4A UBXN4 RIPOR3 LRCH1 CD99L2 GEMIN8 ST8SIA2 ABL2 PIGA PHF21B PTPN21 EDRF1 HIBADH TRMT2B NUBPL SH3PXD2A AZGP1 ELK3 DIAPH1 STS OCA2 RRP15 AGXT2 WDFY3 SPI1 JAKMIP1 PAPPA2 LAMP5 VNN1 SND1 MAP3K15 REST IKZF5 CA4 RPS6KA2 PLA2G6 GFER SSBP2 BLNK PCOLCE2 VMO1 BDKRB2 ARHGAP35 DDHD2 GCNA WIPF1 NUP62CL ATP9B ADARB2 OPRK1 ASTN1 CNIH3 TRPM7 OSBPL1A HAUS1 LCA5L CLEC16A NLRX1 PUDP CSMD2 ACACB P2RX4 ATRN UGDH ANKS1A ZFPM2 TP63 AMBP FRRS1L PPP3CA NT5C2 DNAJC5B UBAC2 STARD3 UBE3C CMPK2 GPX5 ELAC2 SNCAIP WDR19 PREB BRIP1 AIDA KDM6B VEGFD BTBD18 IGSF5 ANXA13 CD101 TTC39C PNPLA4 BKGD VWCE NEBL STX7 RBM18 MAP2K4 C1orf141 SMN1 ARHGAP24 HNRNPK HMGA2 GPC4 SDHAF2 RPS6KC1 BTBD16 SLC27A2 TRPC7 PHKB AFF2 RPH3A COL27A1 CLCA1 STMN2 POLR3A HOXD10 AP4E1 EPHA2 SEL1L PTPRE REPS2 DCUN1D4 PRDX3 CASK CDK15 KYAT1 FCHSD2 GK5 STX17 ATF6 LRRC9 CASP3 GAL3ST3 TSTD2 REEP5 ITGA5 RPS19BP1 SOAT1 CCDC141 EXOC2 ICE1 SNX15 ABCA5 PROM1 RXFP1
Column: srep35063-s1.xls-Supplementary_Table_S4-Unnamed_27
Caption: Supplementary Table S4_S5

Paper: PMC5056348
